Paper: PMC7892459
Gene lists read by software from the paper's tables and supplementary files (Rummagene). Names were converted to human gene symbols, whatever the organism studied; row order is not kept.

Column: fimmu-11-588522.nxml--Antigen
Caption: (ZLI-6056, ZSGB-Bio, Beijing, China) and incubated overnight with the primary antibody (antibodies presented in **Table 2**)  AntibodiesIL-17ARANKLRANKCD20CD11cB220CD21CD3CXCL13
Genes (6): CR2, CXCL13, IL17A, PTPRC, TNFRSF11A, TNFSF11
